Source: Rummagene, which extracts columns of genes from supplementary tables. Genes are given as human symbols even where the study used another organism, and not in the table's order.

Genes (8): BCL2, KIT, KRAS, MYB, PDGFA, PDGFRB, RB1, TERT
Column: 41598_2019_41464_MOESM6_ESM.xlsx-G4_promoters-Gene
Caption: some genes increase expression at one dose and decrease in the other (Supplementary Dataset **S5**)  Supplementary Dataset S5

Genes (84): ABL1, APEX1, ATM, ATR, ATRIP, ATRX, BARD1, BAX, BBC3, BLM, BRCA1, BRIP1, CDC25A, CDC25C, CDK7, CDKN1A, CHEK1, CHEK2, CIB1, CRY1, CSNK2A2, DDB1, DDB2, DDIT3, ERCC1, ERCC2, EXO1, FANCA, FANCD2, FANCG, FEN1, GADD45A, GADD45G, H2AX, HUS1, LIG1, MAPK12, MBD4, MCPH1, MDC1, MLH1, MLH3, MPG, MRE11, MSH2, MSH3, NBN, NTHL1, OGG1, PARP1, PCNA, PMS1, PMS2, PNKP, PPM1D, PPP1R15A, PRKDC, RAD1, RAD17, RAD18, RAD21, RAD50, RAD51, RAD51B, RAD9A, RBBP8, REV1, RNF168, RNF8, RPA1, SIRT1, SMC1A, SUMO1, TOPBP1, TP53, TP53BP1, TP73, UNG, XPA, XPC, XRCC1, XRCC2, XRCC3, XRCC6
Column: 41598_2019_41464_MOESM6_ESM.xlsx-Qiagen_pathways-Genes
Caption: some genes increase expression at one dose and decrease in the other (Supplementary Dataset **S5**)  Supplementary Dataset S5

Paper: PMC6447596
